Source: Rummagene, which extracts columns of genes from supplementary tables. Genes are given as human symbols even where the study used another organism, and not in the table's order.

Genes (41): OR1J4, GNRHR, COXFA4L3, ATP1A4, BCL11A, H4C3, KCNJ15, NOX4, PHC3, DUSP28, NTRK2, GABRB3, C8orf34, DCTN2, AQR, PDE1A, LYZL6, ATAT1, PGM2L1, PENK, EYA2, ARHGEF7, FAM194C, EPG5, CTU2, DST, HSPB7, NCOR2, MRS2, BMF, BMP15, PRRG2, PTCD3, DOCK6, COL24A1, IL1RN, POU2F1, LRRC46, CCDC124, ATG16L1, HCRTR2
Column: nutrients-15-00480.nxml--Pre-Mineralization_Phase
Caption: 3 shows the number of transcripts uniquely regulated in either of these phases, and **Table 4**  Overview of transcript gene names that are uniquely 2-fold up- or downregulated in either the pre-mineralization or mineralization phase of human osteoblasts *MOSPD1MRPS23MS4A1MTUS2NCRNA00188NDRG2NDUFB7NRAPNUDT14OGFRPANK2PAPPAPAX8PIP5K1APLCH1PMCHPMLPOLE4POLR2KPTPRARHEBRPAINRPL13RPL14RPL34RPS11SEMA6DSHLD1SLC10A7SLC9A5SNAP23SNCAIPSNTG1STEEP1STK32ASTMN3SUPT16HTAL1TBC1D8TEN1TLK1TWF1TXNIPUHRF1BP1LUQCRBUQCRQVMA21WFDC21PXAF1ZNF880

Genes (13): TMEM33, ZNF668, UBXN10, UNC13C, CARMIL2, TMEM120B, TEX9, SARDH, ZNF703, SLC38A11, UBE2G2, SZT2, SHISA8
Column: nutrients-15-00480.nxml--Mineralization_Phase

Genes (41): FCGR2C, RAD54L2, MSR1, KLHL36, ATF7IP2, CSF2RA, ICA1, LELP1, BST2, KPLCE, PRLR, BRS3, CTNS, FSD1L, KLK7, BRWD1, LEKR1, PKP2, LIN28B, DEFB132, MAPRE3, NR2E3, CACNA1A, BAGE, GPR155, GAS2, HM13, ADAM22, NUP210L, POU2F2, ERCC6L2, MRPL19, FAM219A, OTX2, MAN1A2, MYO10, PLXNA2, ADORA1, EDA, PCLO, GLIPR1
Column: nutrients-15-00480.nxml--Unnamed_2

Genes (16): TTBK2, ZNF396, RARA, ZNF93, TBK1, RIMKLB, THPO, SLC3A1, TMPRSS15, SNRPN, TRIB3, RBMY1A1, SLC26A7, TFAP4, TRMT2A, SLC19A1
Column: nutrients-15-00480.nxml--Unnamed_3

Genes (40): KCNG3, DCLK3, AKAP13, KRTAP3-3, ATM, CD14, IL17C, GABRA5, CLCN4, CAP1, FAM186A, ANKRD11, INTS4, FGF7, MAGEB18, EP300, BPTF, KCNAB1, EGFR, MS4A6A, MLXIP, APIP, FAM20C, BRD4, MGAT5B, FOXP2, HMCN1, EEIG1, HOXA6, ABCD4, MARK2, DEUP1, TRMT13, DPP4, BNC2, MACROH2A1, HSPA12A, ARHGDIB, MEGF10, ASH1L
Column: nutrients-15-00480.nxml--Unnamed_4

Genes (27): RAB3IP, ZNF462, SRRM2, MYH11, ZNF397, TBC1D13, UGGT2, PRPF18, PGAP1, RASAL2, NFIX, ORC5, TRMT10A, SULF1, SMARCA4, VCAN, PCDHB3, ZSWIM1, PTGES, TBL1X, PLEKHG2, SERTAD4, PTGS1, PDZRN4, SRGAP1, PDLIM5, PPP4R4
Column: nutrients-15-00480.nxml--Unnamed_5

Genes (42): HYCC1, CNOT2, DAZL, FABP4, FUT7, ZFAND4, AP5S1, GSN, ABCD3, SLIRP, LPAR5, CCL5, C11orf65, KCNIP3, DUSP16, MEIOC, EXOG, EGFL8, ESPNL, EXOSC2, DCUN1D1, GOSR1, FAXC, ACTR3C, C4orf36, B4GALNT2, COX7C, MATR3, CCT2, KY, EEF1D, EHD1, ABT1, IRGQ, DNAH1, MMP16, ELP6, AASDH, ATP5MJ, DBI, MMP17, GPR39
Column: nutrients-15-00480.nxml--Unnamed_6

Genes (48): RHEB, MOSPD1, MS4A1, STEEP1, STMN3, MTUS2, SNTG1, TBC1D8, RPL34, RPL13, TWF1, XAF1, RPAIN, SNCAIP, RPL14, NUDT14, UQCRQ, ZNF880, SEMA6D, BLTP3B, OGFR, VMA21, MRPS23, RPS11, NDUFB7, SLC10A7, PANK2, STK32A, POLE4, POLR2K, SLC9A5, NDRG2, PML, PTPRA, PMCH, UQCRB, TXNIP, NRAP, TAL1, TLK1, SUPT16H, PLCH1, SNAP23, PAPPA, PIP5K1A, TEN1, SHLD1, PAX8
Column: nutrients-15-00480.nxml--Unnamed_7

Paper: PMC9919888
